Gene lists read by software from the paper's tables and supplementary files (Rummagene). Names were converted to human gene symbols, whatever the organism studied; row order is not kept.

Genes (8): ACVRL1, DIP2B, ZFYVE21, GABARAPL2, LIMK2, MAFB, CLEC3B, ZMYND11
Column: ijms-18-01184.nxml--Gene_Symbol
Caption: genes selected based on the analysis of our own microarray dataset and the meta-analysis (**Table 3**)  Comparison of gene expression between FTC (29 samples) and FTA (40 samples) in qRT-PCR dataset (t-test and two-way ANOVA calculated p-values corrected for multiple tests by FDR method). FDR corrected p-values below 0.05 are highlighted in boldACVRL1ZFYVE21CLEC3BZMYND11LIMK2DIP2BMAFBGABARAPL2CPQPLVAPTFF3FAM189A2GDF15CKS2ASNSEGR2DDIT3SLC26A4

Genes (50): CPE, ENTPD1, KCNAB1, CAPG, NR4A1, ADGRF5, IL11RA, GDF15, ID4, DIO1, AGTR1, ENTREP1, DUSP14, TPO, RGS5, PRKCH, TFF3, NID2, GLT8D1, CA12, GRN, GJA1, ASNS, PLVAP, CA4, ITM2A, DDIT3, SLC26A4, CPQ, RFTN1, FCGBP, EGR2, PEG10, HSPA5, CKS2, IGFBP3, SELENOP, COL15A1, PLA2R1, CCN1, JUN, TG, FPR2, EMID1, ITPR1, TNFRSF11B, MPPED2, LAMB1, FOSB, HBB
Column: ijms-18-01184.nxml--Symbol

Genes (18): DDIT3, ZMYND11, CKS2, MAFB, GDF15, ASNS, GABARAPL2, CLEC3B, ZFYVE21, ENTREP1, EGR2, ACVRL1, LIMK2, CPQ, DIP2B, PLVAP, TFF3, SLC26A4
Column: ijms-18-01184.nxml--Gene

Paper: PMC5486007
